Paper: PMC13552950
Source: Rummagene, which extracts columns of genes from supplementary tables. Genes are given as human symbols even where the study used another organism, and not in the table's order.

Column: pcbi.1014725.s001.xlsx-גיליון1-Gene; pcbi.1014725.s002.csv--Gene_Name
Genes (9): NUMB, PTBP2, CAMK2D, MAPT, APP, BIN1, PTBP1, CLSTN1, ADD3

Column: pcbi.1014725.s003.xlsx-Φύλλο1-Gene
Genes (21): RBFOX2, RBM47, NUCKS1, MAP4, ADD1, SLIRP, MARK2, P4HB, ZCCHC24, CCDC137, LGALS1, MRPL41, MAP3K20, PCBP4, ZC3H13, ESRP2, RBPMS2, SRPK1, SBDS, ESRP1, TCF20
